Paper: PMC8333067
Gene lists read by software from the paper's tables and supplementary files (Rummagene). Names were converted to human gene symbols, whatever the organism studied; row order is not kept.

Column: 41392_2021_Article_687.nxml--Target
Caption: expression of a large number of cytokines, forms an inflammatory microenvironment, and causes tissue damage.**2**  Clinical trials investigating the use of TLR agonists and antagonists in diseasesTLR9TLRsTLR7/8TLR7TLR4TLR8TLR3TLR7, TLR8, TLR9TLR2TLR7, TLR9
Genes (6): TLR2 TLR3 TLR4 TLR7 TLR8 TLR9
